Gene lists read by software from the paper's tables and supplementary files (Rummagene). Names were converted to human gene symbols, whatever the organism studied; row order is not kept.

Genes (5): IL5, BHLHE40, STAT4, KLF6, CSF2
Column: 12672_2025_3239_MOESM3_ESM.pdf-1-IL1B

Paper: PMC12321727
